Paper: PMC7654033
Gene lists read by software from the paper's tables and supplementary files (Rummagene). Names were converted to human gene symbols, whatever the organism studied; row order is not kept.

Column: 12864_2020_7177_MOESM2_ESM.xlsx-DEGs-gene_name
Caption: A total of 739,940,606 (**2**)  Additional file 2. The information of differentially expressed genes (DEGs) in uterus between young (42 wk. of age) and aged hen groups (72 wk. of age)
Genes (95): ABCA13, ACSBG1, ACTA2, AGTPBP1, ALDOB, ALKBH8, AMDHD1, APBA2, APOC3, ASB2, BCAS1, BFSP1, C7, CA12, CACNA1C, CACNA1D, CCKAR, CDH6, CELF2, CHRDL2, CLEC18A, CNTNAP5, COL19A1, CPNE4, DEUP1, DMP1, EDAR, EML6, ENTREP1, FABP5, FHL2, FMOD, FOLH1, FOXG1, FRMD3, GALNT14, GFRA4, GIMD1, GKAP1, GPC3, GPR158, HES5, HOXD10, IL7, IQSEC3, KCTD7, KIAA0408, KIF1A, LMO1, LYRM2, MCTP1, MEGF10, MMEL1, NMUR2, NOC4L, NPB, NPY5R, PCSK5, PDZK1, PDZRN4, PLCL1, PODN, PPEF2, PRDM6, PRSS12, PTPRZ1, RANBP3L, RERG, RNF144B, RNF208, RPRM, SACS, SCD, SHANK3, SLC12A9, SLC9A9, SLCO4C1, SLITRK4, SMIM18, SORCS2, SPTBN5, SRD5A2, STEAP2, TAL2, TMC3, TRABD2A, TRHDE, TRMT9B, TXLNB, VCAN, WT1, XAF1, ZC2HC1C, ZNF385D, ZNF488

Column: 12864_2020_7177_MOESM5_ESM.docx-0-Name
Caption: concentration: 0.3 μM according to instructions of the SuperReal PreMix Plus kit (SYBR Green, FP20**5**)  Additional file 5. Sequences for real-time PCR primers
Genes (5): CDH6, FOXG1, PLCL1, SLC9A9, VCAN
